Paper: PMC5215406
Gene lists read by software from the paper's tables and supplementary files (Rummagene). Names were converted to human gene symbols, whatever the organism studied; row order is not kept.

Column: LIV-37-132-s007.docx-0-Gene
Caption: Click here for additional data file
Genes (250): ABCB1, ABCB11, ABCG8, ACACB, ACADL, ACADM, ACMSD, ACOX1, ACSL1, ADAMTS9, ADARB2, ADH4, AFDN, AFP, AIRIM, AKT1, ALAD, ALDH5A1, ALDH8A1, ANKRD62, ANXA13, APOL1, ARG1, ARG2, ARMC10, ASGR1, ASGR2, ASL, ATF2, ATXN7L2, AURKC, BAD, BAX, BDP1, BIRC5, C4BPA, C9, CACNA2D1, CACNA2D2, CASP3, CASP8, CASZ1, CBL, CBLB, CCL14, CCL2, CCNG1, CD14, CD86, CDH5, CDK19, CFAP57, CFTR, CHUK, CP, CPB2, CPNE6, CPS1, CRADD, CRISP2, CROT, CTH, CTNNB1, CYP2C8, DCAF6, DPYS, DSPP, EGFR, EIF3I, ELF1, EMC4, ENDOG, ENG, ERLEC1, EYS, FABP1, FAM162B, FAS, FBLIM1, FBLN1, FBP1, FBXO43, FGR, FLT1, FMO3, FOS, FOXO1, GART, GC, GHRL, GIN1, GLP2R, GLUL, GNMT, GPR155, GPR52, GPT, GSTZ1, HABP2, HIF1A, HMBS, HMOX1, HNF4A, HYAL4, IFT27, IKBKB, IKBKG, IL1R1, IPCEF1, IRAK4, IRF4, ITGA5, ITIH4, KLHL1, L1CAM, LCN8, LDLR, LPIN2, LRRIQ3, MAP2K5, MAP3K10, MAP7, MBL2, MCL1, MDH1, MDH2, MMP8, MOGAT2, MOK, MUSK, NCK2, NECAB2, NEFM, NFE2L2, NGFR, NHSL1, NIBAN2, NR2C2, NRP1, NTPCR, NTRK2, NUDT5, NUMA1, NUP153, NUS1, ONECUT1, OTC, PAH, PAK1, PDCD10, PDGFB, PGR, PHKG1, PIK3C2B, PIK3R1, PIPOX, PLXNC1, PNP, POM121L12, PON1, PPP1R3C, PPP1R8, PPP2R5D, PRKCD, PRKCZ, PROCA1, PSMA5, PTEN, PTK2, PTPN1, QRSL1, RAF1, RBCK1, RGN, RIDA, RIPK1, RIPOR1, RIT1, RNF10, RNF220, ROCK1, RUBCNL, RUSC1, S100A8, S100A9, SASH1, SCP2, SERPINB1, SFN, SHC1, SLAMF9, SLC12A2, SLC16A12, SLC22A7, SLC27A4, SLCO1B3, SMAD7, SMUG1, SND1, SNRNP48, SOS1, SPAG17, SPP1, STAT1, STAT4, STIL, STRADB, STXBP5, SUPT5H, TAF10, TAF4B, TAS2R40, TFR2, TGM2, THRA, TIMCC, TIPRL, TJP2, TLR8, TMTC2, TNFRSF10B, TNFRSF11A, TNFRSF12A, TNFRSF1A, TNFRSF1B, TNFSF14, TOMM40, TPH1, TRAF2, TRAF3, TRAF6, TREML1, TSC2, TSEN2, TUBD1, UFL1, UPB1, UROD, USE1, USP21, VAV1, VEGFD, XRCC5, YWHAE, ZDHHC8, ZMAT3, ZNF502, ZNF514, ZNF629, ZNF674

Column: LIV-37-132-s007.docx-0-Ensembl
Caption: Click here for additional data file
Genes (248): ABCB1, ABCB11, ABCG8, ACACB, ACADL, ACADM, ACMSD, ACOX1, ACSL1, ADAMTS9, ADARB2, ADH4, AFDN, AFP, AIRIM, AKT1, ALAD, ALDH5A1, ALDH8A1, ANKRD62, ANXA13, APOL1, ARG1, ARG2, ARMC10, ASGR1, ASGR2, ASL, ATF2, ATXN7L2, AURKC, BAD, BAX, BDP1, BIRC5, C4BPA, C9, CACNA2D1, CACNA2D2, CASP3, CASP8, CASZ1, CBL, CBLB, CCL2, CCNG1, CD14, CD86, CDH5, CDK19, CFAP57, CFTR, CHUK, CP, CPB2, CPNE6, CPS1, CRADD, CRISP2, CROT, CTH, CTNNB1, CYP2C8, DCAF6, DPYS, DSPP, EGFR, EIF3I, ELF1, EMC4, ENDOG, ENG, ERLEC1, EYS, FABP1, FAM162B, FAS, FBLIM1, FBLN1, FBP1, FBXO43, FGR, FLT1, FMO3, FOS, FOXO1, GART, GC, GHRL, GIN1, GLP2R, GLUL, GNMT, GPR155, GPR52, GPT, GSTZ1, HABP2, HIF1A, HMBS, HMOX1, HNF4A, HYAL4, IFT27, IKBKB, IL1R1, IPCEF1, IRAK4, IRF4, ITGA5, ITIH4, KLHL1, L1CAM, LCN8, LDLR, LPIN2, LRRIQ3, MAP2K5, MAP3K10, MAP7, MBL2, MCL1, MDH1, MDH2, MMP8, MOGAT2, MOK, MUSK, NCK2, NECAB2, NEFM, NFE2L2, NGFR, NHSL1, NIBAN2, NR2C2, NRP1, NTPCR, NTRK2, NUDT5, NUMA1, NUP153, NUS1, ONECUT1, OTC, PAH, PAK1, PDCD10, PDGFB, PGR, PHKG1, PIK3C2B, PIK3R1, PIPOX, PLXNC1, PNP, POM121L12, PON1, PPP1R3C, PPP1R8, PPP2R5D, PRKCD, PRKCZ, PROCA1, PSMA5, PTEN, PTK2, PTPN1, QRSL1, RAF1, RBCK1, RGN, RIDA, RIPK1, RIPOR1, RIT1, RNF10, RNF220, ROCK1, RUBCNL, RUSC1, S100A8, S100A9, SASH1, SCP2, SERPINB1, SFN, SHC1, SLAMF9, SLC12A2, SLC16A12, SLC22A7, SLC27A4, SLCO1B3, SMAD7, SMUG1, SND1, SNRNP48, SOS1, SPAG17, SPP1, STAT1, STAT4, STIL, STRADB, STXBP5, SUPT5H, TAF10, TAF4B, TAS2R40, TFR2, TGM2, THRA, TIMCC, TIPRL, TJP2, TLR8, TMTC2, TNFRSF10B, TNFRSF11A, TNFRSF12A, TNFRSF1A, TNFRSF1B, TNFSF14, TOMM40, TPH1, TRAF2, TRAF3, TRAF6, TREML1, TSC2, TSEN2, TUBD1, UFL1, UPB1, UROD, USE1, USP21, VAV1, VEGFD, XRCC5, YWHAE, ZDHHC8, ZMAT3, ZNF502, ZNF514, ZNF629, ZNF674

Column: LIV-37-132-s007.docx-2-Gene
Caption: Click here for additional data file
Genes (47): ACMSD, ACOX1, ADAMTS9, ADARB2, AFDN, ALDH5A1, ALDH8A1, APOL1, ASGR2, ATXN7L2, CCL14, CDH5, CRISP2, CROT, CTH, CTNNB1, CYP2C8, EIF3I, ELF1, ERLEC1, FABP1, FOS, GLUL, HNF4A, ITGA5, KLHL1, LPIN2, NCK2, NECAB2, NEFM, NTPCR, OTC, PON1, RGN, RIDA, RIPOR1, RNF10, TIMCC, TMTC2, TNFRSF12A, TNFRSF1B, TPH1, TSEN2, UFL1, USE1, USP21, VEGFD

Column: LIV-37-132-s007.docx-2-Ensembl
Caption: Click here for additional data file
Genes (46): ACMSD, ACOX1, ADAMTS9, ADARB2, AFDN, ALDH5A1, ALDH8A1, APOL1, ASGR2, ATXN7L2, CDH5, CRISP2, CROT, CTH, CTNNB1, CYP2C8, EIF3I, ELF1, ERLEC1, FABP1, FOS, GLUL, HNF4A, ITGA5, KLHL1, LPIN2, NCK2, NECAB2, NEFM, NTPCR, OTC, PON1, RGN, RIDA, RIPOR1, RNF10, TIMCC, TMTC2, TNFRSF12A, TNFRSF1B, TPH1, TSEN2, UFL1, USE1, USP21, VEGFD
